Paper: PMC5876700
Source: Rummagene, which extracts columns of genes from supplementary tables. Genes are given as human symbols even where the study used another organism, and not in the table's order.

Column: sensors-18-00794.nxml--Combination
Caption: to combine them, numbered from 1 to 15. The numbering can be found in **Table 2**  Exhaustive list of all feature combination with their combination referenceIC1C2C3C4C5C6C7C8C9C10C11C12C13C14C15
Genes (10): C12orf57 C2 C3 C4A C5 C6 C7 C9 PLAC8 SUPT20H
